Paper: PMC10670667
Source: Rummagene, which extracts columns of genes from supplementary tables. Genes are given as human symbols even where the study used another organism, and not in the table's order.

Column: diagnostics-13-03464.nxml--Case_Number
Caption: The clinical, histopathological, and the molecular data are summarized in **Table 1**  Clinical and pathological dataC1C2C2-RC3C4C5C6C7C8C8-RC9C10C11C12C13C14C15C16C17C18C19
Genes (11): BBS9, C12orf57, C2, C3, C4A, C5, C6, C7, C9, PLAC8, SUPT20H
